Source: Rummagene, which extracts columns of genes from supplementary tables. Genes are given as human symbols even where the study used another organism, and not in the table's order.

Genes (23): LSS, RGL3, COL12A1, FLNB, SLC24A2, HBA1, ITGA2, SERPINB1, CFAP70, SMC1A, HMGCS1, BRCA2, TSPAN5, EGR4, NOXO1, RBM22, SV2B, PMEL, RNF150, ARHGEF9, SQLE, PTGR1, MSMO1
Column: fnbeh-11-00069.nxml--Human_ortholog
Caption: 33,373 gene features that were annotated in genome sequence, 18,792 in the females, and 18,44**5**  List of protein coding genes significantly affected in brains of male zebrafish developmentally exposed to 3ng/L EE2 compared to non-exposed fish after 120 days of recovery in clean waterHMGCS1SQLELSSMSMO1SV2BARHGEF9BRCA2SMC1APTGR1SERPINB1TSPAN5HBA1UnknownCOL12A1PMELRBM22RGL3ITGA2FLNBRNF150EGR4NOXO1SLC24A2CFAP70

Paper: PMC5397488
